Gene lists read by software from the paper's tables and supplementary files (Rummagene). Names were converted to human gene symbols, whatever the organism studied; row order is not kept.

Genes (5): EPHA2, EPHA8, LCK, EPHA7, EPHB2
Column: jm8b01045.nxml--kinase
Caption: against these off-targets were further determined by using DiscoveRx’s platform or in-house kinase assays (**Table 2**)  Binding Affinities of Compound 5n against a Panel of Off-Target KinasesaAbl1EPHA2EPHA7EPHA8EPHB2LCK

Paper: PMC6287892
